Paper: PMC10886499
Gene lists read by software from the paper's tables and supplementary files (Rummagene). Names were converted to human gene symbols, whatever the organism studied; row order is not kept.

Column: biology-13-00074.nxml-Table_1-Protein
Genes (8): ABCC6, ALPL, ANKH, ENPP1, MGP, NT5E, SPP1, TNFRSF11B
